Paper: PMC4056374 (part 3 of 3)
Source: Rummagene, which extracts columns of genes from supplementary tables. Genes are given as human symbols even where the study used another organism, and not in the table's order.

Column: gb-2012-13-12-r124-S21.TXT--gene
Caption: in too large a space of altered genes in a given dataset (Additional files **21**)  Additional file 21Ranked list of candidate driver genes for the METABRIC dataset when copy number amplifications and hemizygous deletions were included in addition to the mutations, high-level amplifications, and homozygous deletions. rank: rank of the gene according to DriverNet, gene: gene symbol, gband: gene chromosome location and gene band, SNV.Indel: number of cases with SNV or indel in that specific gene, HLAMP: number of cases with copy number high-level amplifications, AMP: number of cases with copy number amplifications, HOMD: number of cases with copy number homozygous deletions, HETD: number of cases with copy number hemizygous deletions, covered events: the number of events (edges) connected to the gene on the left of the bipartite graph, node degree: the number of genes connected to the gene of interest in the influence graph, p.value: P value corrected for the multiple test using the Benjamini-Hochberg approach, CGC.status: Cancer Gene Census (CGC) membership status (1 = found in CGC, 0 = not in CGC), percentage.event: percentage of cases with genomic aberrations in the gene of interest, p.way: top pathways associated with outlying genes (posterior probability > 0.8); numbers in parentheses show the posterior probability  Click here for file
Genes (942): RPS23, GAS6, LSS, ARHGAP22, TNFRSF10B, MAN1B1, F7, NUP214, FOS, FZD3, FUT8, CCNB1, CSNK1E, SNRPD1, ACADM, HGF, GRIN1, WNT5A, YWHAH, GRIK3, CCL11, CCNA2, PSD3, CAMKK1, MAPK9, TPTE, MRE11, OR4C3, HDAC1, IFNG, TRPM5, TNFRSF1A, UGT2A1, SMURF2, PLPP2, NOTCH3, TRADD, ARAP2, VAMP3, MAPK7, ENO3, COL6A2, SRP68, CDON, XRCC4, IL9, CAMK2D, CSF3, ASH1L, MYH3, PGM2, BRCA2, TNF, PRSS2, ACTN4, OR2AG2, PRKACB, DHX15, NR2E1, NCOR1, BMP1, ESR1, OR6Y1, OPRD1, PRKCA, RAC1, UROD, GAPDH, DGKH, EIF2S1, ACSL5, NUP98, PIPOX, B4GALT2, E2F4, ARHGAP10, NEGR1, STX6, IQSEC3, ARHGEF12, POLR2C, ADRA2C, DIS3, CTH, SMPD3, PAX5, SMAD2, NKD1, POLR2K, MAN1A1, CSNK2A1, RET, CYB5R3, MYO6, HSPA5, MYLK3, PPP2R1B, ELOVL5, SEC23A, SKI, PARS2, OR52B4, NFAT5, KLHL9, FABP4, EGFR, FCGR2B, FAS, SFI1, GAB2, TERF2, MYC, SEC63, CAPNS1, ACSL1, MMP7, CHST11, CD226, PGD, MAPK14, TMOD1, RPA4, TRA, ACTN1, ATG12, MSMO1, RANBP2, PRKCI, UPB1, GRB7, TUBB4B, DNAJA2, PAFAH1B1, GATA4, CLDN10, TNNT3, GTF2A1, KISS1R, NCBP1, EIF4EBP1, GNG2, ABR, ADCY8, SMPD2, PIGL, GNG3, ENPP1, DDX5, PPP6C, AP3S1, ADCY7, RARS2, ERBB2, FARS2, BSG, NR1D1, FGG, XRCC6, CLCA1, NEIL2, ERCC8, CX3CL1, STX1A, PCDH9, CHST7, POMT2, EPS15, MED12, GMDS, CYP2E1, ABCD1, H2AX, EXOSC9, RAD50, OR8A1, CA6, NEIL3, LATS2, RIMS1, CACNA1B, KCNQ5, CANX, M6PR, PANX1, ITGA1, TBC1D4, STX5, LCAT, BID, PRKACA, ITGA8, F9, RANGAP1, STX8, CARS1, SERPINA1, CASP8, CACNA1D, PLOD1, MAG, ADRB3, POLE, CA7, LAMA5, PRPF8, CHEK1, GSR, FCGR1A, MED31, ITGB1, IL2, HNF1B, NUP43, IL11RA, PTGER1, C5, ALDH3A2, ALDH3A1, PAK1, GLI2, SMAD9, CDC42, H2BW1, ARHGAP30, ST3GAL1, ALDH1A1, CCNE1, C1QA, TFDP1, MTMR6, SHC2, PDGFA, TNFSF11, BTRC, ZFYVE9, NAT1, TNFRSF19, TOP3B, SOS2, OR8G1, DCC, H4C16, OR13D1, PI4KA, SEPSECS, WASF2, GUCY1A2, MYO16, KRAS, P2RY8, GNGT2, EP300, FOXF1, RHOBTB2, NDUFA1, DHRS3, CHST4, CYLD, B3GALT6, ATP5MC1, FCSK, POLE3, DUSP4, YWHAE, IAPP, PPP3CC, CNGB1, C8A, DDX6, PCSK1, RARA, GBF1, LRP6, NRIP1, GUCA1C, ADRB1, NONO, PRCP, TREH, APH1A, CDH23, CDH15, TNFSF10, BHMT, ITPR3, HSD17B4, UBE2D1, CNOT7, PSMD3, HMBS, GUCA1A, ADRA1B, OR3A3, CYP27A1, FAU, GADD45A, ATP1B2, ATG5, HSPA8, TNFAIP3, GABARAPL2, AP1G1, POLR3D, MYO7A, CTNS, PMVK, ATP6V1B2, SQLE, CDH22, ATP6V1E1, PLCG2, MNX1, DNASE2B, ST3GAL4, NMBR, MTOR, ANPEP, RASGRF2, CCT6A, SCD, RNGTT, BCAT1, DMD, ID3, CHEK2, TCF4, BCAR1, NEDD4L, COX4I1, AKT1, MED16, GFPT2, TP73, HMGB1, CFD, IL2RG, NTN1, PEX10, SSRP1, MAOA, F2R, PIK3R5, SKIC3, GNB4, ALPL, GJD2, PAPSS2, ASIC2, PRSS1, GABRA3, GJA3, POLR2F, PPARGC1A, DRD2, MTHFD1, PDE4D, KARS1, PEX12, PDHA1, MAPK8, RHOT1, CTNNB1, GNG12, RAC2, U2AF2, PSME3, MYH6, CASP9, SYK, COL4A1, PDHB, POLR2D, CAMK4, CD40LG, PREP, ADCY3, GAD2, GLUD1, IL10RA, APOA5, RASA1, ATP5PF, OR7A10, PIGQ, CLTCL1, PNMT, GLUD2, WNT8A, DPYSL2, PLD1, CTSB, GADD45B, BMPR2, C1QBP, PRKCZ, OR2F2, PDX1, GNAQ, CPT1B, CENPN, ABCB7, OR8H3, PDPR, TAF1, PPP1R1B, CNOT10, PSMB1, TCAP, IL18, CSNK2A2, GSTT2, ALPI, SRPRA, CCNT1, CASP3, TGFBR1, PPM1D, MAP3K8, RPL19, ACOX1, PLPP1, SRP9, PTEN, ARRB2, MAP2K3, SLC17A5, HDAC4, NSD3, MAML2, FGFR1, HEMK1, TARS3, DERL1, MVD, SLC25A17, CDH13, CUL1, IFNA1, COL4A3, AARS1, ABCA7, PPP2CB, BCO1, CDKN1B, PIK3CD, MPHOSPH6, EFTUD2, RPLP2, CLNS1A, ITGB3, ACOX2, PIGP, IKBKG, PLG, NT5M, CDH1, USP8, COX10, GALT, ARFGEF2, YES1, TRAF2, FDFT1, DDO, LRPAP1, BRCA1, CASP1, STAR, CYB5A, SERPINE1, MED13, TNFRSF11A, PHKB, TH, PSMA3, NDUFC2, EIF4A1, TRIM24, ABCA10, STT3A, POLD3, OR51A7, LSM7, PLA2G3, MAN1C1, PRKX, SYN3, C3, GSK3B, GPX1, OR4K2, PARD6A, HSD17B12, ZDHHC21, GALNTL6, LSP1, XIAP, SAP18, THOP1, MED4, CYP2D6, ROCK1, NCSTN, NR0B2, PIGK, MMP2, MAP4K1, CACNB1, FXYD2, EFNA5, RPL22, ERO1A, ABL1, CDC34, DNA2, SNRPD3, CDC40, HES5, IGFBP4, PPIL2, HSD17B1, HS3ST3A1, ETS1, NCOR2, ALDH7A1, WNT7A, NPFFR2, MYH9, NOTCH1, RB1, FYN, RCVRN, OR5P3, GGT6, HTR2C, GRIN3A, CHRNA7, ME1, RPA1, ITGA3, CTTN, CCNE2, TUBB3, MNAT1, MBTPS1, POMGNT1, LIPA, PER1, GBE1, EIF2S3, ACAT2, HS2ST1, ARHGAP45, GNAS, CCND1, CALM1, PREX1, MAP2K4, NEU3, CENPK, SLC7A5, B3GAT1, PCSK7, CSGALNACT1, OR7C1, PGM1, C8G, AKT3, HTR3B, FGF20, ZFPM1, ECT2, GNAO1, MAP3K7, PIK3R1, ABCC9, SNAP29, NUDT12, CCNH, STX7, HMGCR, BIRC2, THBS2, ADPRM, CREB1, IL6ST, UBE2G1, A2M, ATP5F1C, MED15, ABCC4, CH25H, TGFB3, EME1, PICALM, DYNC2H1, PRKAR2A, GTF2B, ARHGEF7, HARS2, ABCD3, RBL2, PGR, SETD2, CYSLTR2, RFC1, FUCA1, GCAT, AVP, MAS1, SAT1, PIK3CB, THBS3, RPL10, RELA, RRM1, JAM3, SERPIND1, IL20RA, CD3E, ARHGEF3, GRIK2, OR4D2, MBTPS2, GEMIN4, CYBA, TMLHE, APP, NUP88, AGTR2, PCM1, TPO, VPS45, OR8B8, RPS6KB1, ITGA2, JAK2, ATP6AP1, GYPA, FCGR3A, PGM3, PAK2, PRKN, LAMB1, ABCC11, PAPSS1, SPIRE2, MADCAM1, POMT1, IDO2, XPO1, NR3C1, DNAH9, MAPK1, OR4F21, SETDB2, DNM2, PRIM2, AFDN, PRKAR2B, WARS2, CSF2RA, H3-4, UGT1A8, MYO5B, GZMA, SNRPB, ACOT4, PIGX, ASMT, OR6B2, OR52W1, THBS4, AP4S1, SERPINF2, INPP5D, HPRT1, NLGN4X, MAP3K4, POLA2, NT5E, AMT, DCTN3, EXTL3, RHOA, TIRAP, SYNJ2, CACNA1A, HMOX1, IKBKB, MEF2C, LIG4, HNF4G, GALC, PRKAR1B, SUPT4H1, TAF12, CLTC, IL4, OR1D4, CLOCK, POLA1, BRF2, ITGA10, BAAT, CENPI, CCKAR, NARS2, ARID1A, PSEN1, ARAP3, MCC, ABCA1, PIGN, RFXAP, OR2T1, NRP1, CTBP1, HEXB, GOT2, ATP6V0D1, INS, FBXL3, TRPV1, TXNL4A, MYO1C, EPHX2, ACAT1, CAV1, ABCD4, NRXN3, PRKG1, NUP210, CSH1, SEC11A, CBL, MAN2C1, TUSC3, CTSS, FGF2, SHMT1, RBX1, SIAH1, SUMF1, NCAM1, RPA2, FUCA2, ITGA4, POLR1D, CRK, EEF1A1, CYP2A6, THRA, ADRA1A, ABCG4, GRK3, ALDH3B1, PLCB1, HADH, NCOA1, NFATC3, NDUFB1, IL2RA, CCR6, ABCA12, PARD3, ITGA9, ASAH1, GTF2A2, RAF1, FANCA, IL1B, CD276, ACOT7, DPYD, PFN1, CCNC, RPS6, WRN, GSTZ1, RPS14, CITED2, ITGB3BP, DLAT, EPHA5, SEC61A2, LAMA2, CAMK2A, PSMD7, BCL2, EIF3H, PIK3C3, SNW1, SMARCE1, LIPF, LPL, DYNC1LI2, SSTR3, PIK3CA, GRIK4, HSD17B2, CTNNA3, JUN, ITPR2, PAFAH1B2, SRP19, TIAM2, TAS2R42, ATP6V0A4, EDNRB, PECAM1, GABARAP, DLL1, PRKAA2, TAF6L, FDX1, SF3B3, HRAS, ARRB1, FHL5, MTHFD1L, MS4A1, CALML6, KPNB1, CNOT1, GNA15, RPS6KA2, DIAPH2, TNFRSF13C, HDAC2, PTBP1, PSMB10, SPCS2, OR10S1, GNB1, TNFRSF13B, NFKBIA, CYP2C18, RAD51, RBM8A, PML, ATXN3, SYT1, DGAT2, LDHA, ACVR2B, PCDH11X, BECN1, MAPK11, MYO9A, NNMT, APC, ANGPT2, MMP1, OPHN1, PCDH15, CLN5, PANK4, PHKA2, CTSD, DHX38, SMARCC1, VAV2, PSMD8, CTDSPL, SRP54, LPAR2, RHOT2, TP53, SPCS1, OR2A7, AP3B1, NUP58, CACNA1H, PIAS3, RPL13, HP, PLCB2, ADORA2B, GSPT2, ELK1, NFATC1, SIRT1, MAGOHB, FLNA, APPBP2, OR10A7, GTF2E2, RPS21, ALDOB, DNAJC3, MGST2, AGAP1, PDGFRB, GSTM5, RAB5A, RARS1, MLYCD, SHC1, NUP93, SLC2A4, CDH20, BCL9, POLR2A, SPOP, LDHD, SYVN1, ST3GAL2, GTF2F2, SH3GL2, POLG2, ENO1, PTK2B, CA4, APRT, B3GAT2, GYPB, NLN, TAS2R16, CALML5, MTMR7, DVL2, DDOST, TRPC6, LEFTY2, GP1BB, DNM1, SNAP23, TK2, NARS1, THOC2, GABRR1, CEP164, CDKN2A, KCNJ1, CDKN2B, POLR3C, AR, FGF22, CYP17A1, HNF1A, ACTA2

Column: gb-2012-13-12-r124-S13.TXT--gene
Caption: single case (Table 2). JAK1 associated outliers were enriched for EGFR1 signaling (Additional files **13**)  Additional file 13Ranked list of candidate driver genes for the TN dataset. rank: rank of the gene according to DriverNet, gene: gene symbol, gband: gene chromosome location and gene band, SNV.Indel: number of cases with SNV or indel in that specific gene, HLAMP: number of cases with copy number high-level amplifications, AMP: number of cases with copy number amplifications, HOMD: number of cases with copy number homozygous deletions, HETD: number of cases with copy number hemizygous deletions, covered events: the number of events (edges) connected to the gene on the left of the bipartite graph, node degree: the number of genes connected to the gene of interest in the influence graph, p.value: P value corrected for the multiple test using the Benjamini-Hochberg approach, CGC.status: Cancer Gene Census (CGC) membership status (1 = found in CGC, 0 = not in CGC), percentage.event: percentage of cases with genomic aberrations in the gene of interest, p.way: top pathways associated with outlying genes (posterior probability > 0.8); numbers in parentheses show the posterior probability  Click here for file
Genes (474): HNRNPH1, ABCC9, OR14I1, COX4I1, COL6A3, UBR5, PIR, CD48, FXYD2, ELANE, PRKG1, ITGA2, HS6ST2, H4C12, DVL2, ATP6V0B, IRF3, SLC25A5, PHKG1, TRAF3, ELMO1, PCDH17, NUP42, MAP3K12, GALT, GK, SRSF7, NUP93, LAMA4, PIK3CB, MASP1, CHRM3, TAF1L, EPHX2, GLA, RNF25, MDC1, ADCY9, HARS2, RPA4, SMAD5, POLR2C, MAML1, EIF2B4, MMP9, TUBGCP5, IKBKG, F5, F13A1, ITK, VEGFD, DMD, CCNB2, SH2D1A, ARHGDIB, CAB39L, RHEB, SYNJ1, PRKCZ, KNL1, FOXO3, COMP, CCT6A, H2BW1, RORA, FYN, PSMD7, FMN2, LPL, GSR, NCBP2, EGFR, UGT1A8, AP3D1, AP1S2, PRKX, FOXO4, KCNJ5, IL1B, THBS1, ARFGAP3, IMMP2L, TP53, MYH7, ATG4A, JUN, P2RY14, ALMS1, NSD1, CLCA1, ACE, GRIA2, LPCAT4, DNAH5, HYOU1, CDH1, EIF2AK4, ALDH1A1, CDC40, BRAF, ALAS2, MME, ACKR3, EDNRB, MAN2A2, TCF12, SMARCA1, NUDT12, HSPA8, NUP43, ATP4A, SUCLA2, SP3, DNAJC3, KPNA3, H4C1, ATP1B4, ARRB2, TSHR, DNM1, PRPS2, CCNT1, HDAC1, DAB2, RFC5, NCF2, UQCRC2, TDO2, ITGA8, IL18R1, SIAH1, ABCB4, LAMC2, PDHA1, PRKAA1, INHBB, PIGG, ANAPC5, RRM2, GUCY2C, CS, NDE1, EPHA2, MXD1, TARS1, CLOCK, CDK7, DHFR, ARFGEF2, CDH15, LRP2, PSMD10, TAF9, PDE4B, DTYMK, DLL4, VPS37A, AR, PGAP1, HUWE1, VAMP2, GM2A, OR4F15, NR3C1, NF1, LIPC, PIK3CA, NR0B1, CDC6, EHD4, PTK2B, GTF2E2, UPF3B, ADORA2B, XRN1, NUP98, CYBB, PLD1, PLPP1, F9, HDAC2, SMS, CLN5, GAB2, MTREX, NRAS, PGK1, REV1, PLA2G2E, COL4A5, MNX1, NONO, DMGDH, POLR3D, GPX7, CX3CL1, PRKCE, HDAC6, ALDOC, FLT3, SEMA4G, GRM5, NDUFS2, TNFRSF1A, SSR4, HEXB, UBE3A, SUMF1, BNIP1, HMGCS2, AQR, TRAF6, KALRN, IQSEC2, MYH3, BMP1, FGF10, SUV39H1, PCSK1, GRIN2A, GTF3C4, VCL, ATM, AGXT, TCF4, ARHGAP6, OTUD5, RRM2B, PAK1, MTMR1, SH3KBP1, IL5, PTEN, PSPH, AP3B1, DDX3X, GRIK3, ITGA6, RB1, PRKCQ, RBM25, PRKN, MYO5A, MYH8, SPDL1, ABCB7, PRPF19, STX3, B2M, TAF1, PLCE1, DGKI, NOTCH2, GDNF, GTF2F2, CA5B, XBP1, CPB2, RPL39, DSP, NTRK1, JAK1, MICA, NDUFC2, ARHGAP17, ELK1, STAT3, ACTN1, GPI, TLR7, IFNK, PRKCB, RASA1, TPH2, CFL1, ARHGAP5, CYSLTR2, LCLAT1, STX2, PSMA2, LRPPRC, TLR3, MED4, FLT1, OR10G4, MYH7B, CD164, VPS37C, CAMK2G, BRCA2, OGDH, FGA, RBM5, MYH11, WAS, HSPH1, DNAH11, MYC, CCNC, SKIC3, CD40LG, XRCC1, LSM1, MET, DCPS, ATP1A3, SEMA5A, TARS3, PGM2, TMLHE, TXNRD2, CLDN2, SEC23B, GTF2E1, ADCY2, APEX2, NCOA1, ACOX3, ABCA6, LAMB4, TAF5, CENPF, HRH2, RAB27A, DDX42, JAG1, GPR50, RDH10, P4HA2, ITGAV, ATXN3L, ASAH1, RARS2, CASP8, PEX5, TJP1, PGM1, GOT2, CLDN16, PPP3CC, POLR1A, CRK, PSMC3, ACSL4, PAK3, TTN, NUP160, HTR2C, ACE2, CD86, KMT5B, NLGN1, DPYD, NFIA, PAK6, NT5C1A, AIFM1, ASIC2, DCT, TP53BP1, RANBP2, MYH10, C1S, RHOBTB2, NECTIN1, NCOR1, RBBP4, PNPLA4, SLC18A3, NDUFA10, SOS1, UCHL1, DNAJB11, MPG, FBXW11, NTHL1, PCDH18, UBE3B, SMAD7, MAP3K7, NSUN2, CTSG, ERBB3, MTFMT, SEC61G, SETDB2, RAD51, ETV6, AP1G1, PATJ, ASAP1, COL4A6, RASGRP2, RHOG, F2R, PIGA, GRM1, CARD6, ITGA1, ABCB1, PQBP1, ATG4B, STAG2, DNAJC10, PPP2CB, FAF1, MAP3K1, GSTA2, LAMB1, GNB3, MAP2K4, PNLIPRP3, LHCGR, OR6K3, HOXB13, CCL28, SRP19, ITCH, BMP15, FBXL3, IL3RA, ROBO2, ACIN1, SNAP23, APH1B, CTNNA3, HMGCS1, XIAP, EDNRA, MYH2, TAF6, ABCC12, ABCA8, ECI2, JAM3, DCTN1, NFKBIA, FHIT, MMP27, CCND1, POMGNT1, EBP, TRIP10, OFD1, AMY2B, HEXA, AP2B1, RBBP7, APBB1, XPO1, MAOA, ADCY1, CBL, RRM1, WNT16, ITGB4, MAPK8, MYO1E, LRP6, CCT7, PARD3, CALM3, EEF1D, GABRA3, AIRE, TUSC3, CASP3, IL2RG, NCOA4, B4GALT7, GH1, VPS36, PIK3R1, MMP2

Column: gb-2012-13-12-r124.nxml--Gene
Caption: gene of interest was abrogated by mutation or copy number alteration (CNA) in < **2**  The predicted rare driversPTENRB1MDM2MYCCDKN2ACLTCCREBBPGNASEGFRCDH1CCNE1EP300CBLPIK3R1JAK2TP53NUP98ATMPIK3CAIDH2KRASTRA@JAK1AKT2KITNRASRPN1PPP2R1AATICCLTCL1METMAP2K4ETV1AKT1
Genes (34): ATM, MET, CCNE1, EGFR, TRA, MYC, JAK2, CDH1, RB1, PIK3R1, ETV1, CBL, TP53, KIT, CLTCL1, JAK1, EP300, KRAS, GNAS, NUP98, NRAS, RPN1, CDKN2A, IDH2, ATIC, MAP2K4, AKT2, PIK3CA, PTEN, MDM2, CLTC, AKT1, PPP2R1A, CREBBP

Column: gb-2012-13-12-r124-S23.TXT--gene
Caption: large a space of altered genes in a given dataset (Additional files 21, 22, **23**)  Additional file 23Ranked list of candidate driver genes for the TN dataset when copy number amplifications and hemizygous deletions were included in addition to the mutations, high-level amplifications, and homozygous deletions. rank: rank of the gene according to DriverNet, gene: gene symbol, gband: gene chromosome location and gene band, SNV.Indel: number of cases with SNV or indel in that specific gene, HLAMP: number of cases with copy number high-level amplifications, AMP: number of cases with copy number amplifications, HOMD: number of cases with copy number homozygous deletions, HETD: number of cases with copy number hemizygous deletions, covered events: the number of events (edges) connected to the gene on the left of the bipartite graph, node degree: the number of genes connected to the gene of interest in the influence graph, p.value: P value corrected for the multiple test using the Benjamini-Hochberg approach, CGC.status: Cancer Gene Census (CGC) membership status (1 = found in CGC, 0 = not in CGC), percentage.event: percentage of cases with genomic aberrations in the gene of interest, p.way: top pathways associated with outlying genes (posterior probability > 0.8); numbers in parentheses show the posterior probability  Click here for file
Genes (428): ENPP1, CD38, PIK3R1, ARRB2, RARS1, APOE, MED27, TGFB3, DCTN1, F7, MTMR1, PLPP2, PIK3CA, PPP3R2, SNRPB, JUN, AXIN1, ICOS, IFNA5, CENPH, ARHGEF7, IL4I1, GSTZ1, CYP2E1, ERCC8, CTSG, POLD2, NTN1, MAN1B1, AMT, PLA2G1B, ENO3, ABR, SHMT1, ACOT1, CARD8, EHMT1, NUTF2, C5, B2M, CCNH, PSMB1, TNNT3, RBM25, PML, RANBP2, FUT7, DIS3, ARAP2, NUP93, FGF16, JAK3, COX8C, PIGH, POLR2F, MAP2K3, KDM4C, GABRA5, ACACB, ABCB6, DNM1, SNUPN, SRP19, GLA, ARPC3, CTH, POLR2A, ATF6, AOX1, MYH8, MAPK8, RET, ITK, PSMB6, MYH13, CASP8, DGKE, AR, CCNB1, ITGA1, NOS2, MTFMT, SLIT3, GYG2, RPL26, SERPINF2, ABLIM2, PCSK1, KLC3, SEC61G, ACKR1, GH1, G6PD, CCL11, ACSL4, PAX5, TBP, ATP6V0A1, AMY2B, PRKAG2, HARS2, HS3ST3A1, PLA2G2F, KIF20A, RASA1, GALNT10, MYH6, OTUD5, ATP2A3, QDPR, PSAPL1, CUL4A, POLR2L, MAPK11, GTF2E2, CA12, NOTCH1, BRCA1, MAN2C1, FOS, SNRPD3, NCOR1, RAD50, GSK3B, MAP2K4, PLD1, GANAB, VTI1A, HEXB, AKR1C4, HSPA2, GATM, ATG4B, CNTNAP2, DMGDH, INS, ATF5, APBB1, PLCE1, PGM2, SEPSECS, NR1I3, YWHAE, MTHFD1L, ONECUT1, CD3E, DMD, NDE1, IGF1, GOT2, GTF2F2, AARS1, IFI16, GTF2E1, COL6A2, GJD2, SMARCE1, LYPLA1, EPHX2, BNIP1, BMP15, NEIL3, PDCD1, LAMA2, CSNK1D, RPL18A, RHOBTB2, RRM1, PTK2B, ACOX3, CSNK1E, OR51Q1, GEMIN6, GAS6, MYO5A, UBE2G1, ACAT2, TLR4, POLE2, CHUK, SLC25A18, ANP32A, TUB, TRPC6, GJB1, HMBS, LRP2, NECTIN1, PLA2G4E, SLC25A6, CASP3, NR3C1, SPCS3, GLUD1, AIM2, CPAP, WNT5A, CYP2A13, MGAT4C, ATP1B4, ABCC1, PAFAH1B1, OR1A1, SRR, TARS3, BTRC, RORA, CYP2A6, PRKCA, PAOX, UGT1A8, HRAS, NSFL1C, MYO1C, CPT1B, DYNLL2, DVL2, PIK3R5, HSPH1, CCND1, WDR12, MAN2B2, TAF1, CACNA2D3, RNASE3, CREBBP, PDE4B, HAO1, PRPF8, SNRPD1, HEXA, PRKN, PDK3, HSD17B1, PDX1, EP300, TAF9, HMOX2, HACD1, RHOA, GPHN, B3GAT1, HSPA8, NDUFA1, CDH1, BMP2, EBP, CRMP1, TUBA3C, ACE2, NSD2, ATP6V1E1, SKIC3, GNGT1, DLL1, BMAL1, POLD1, CCL5, PIR, CALM3, ABCD1, PRKX, CHRNA7, INSR, AIFM1, IDI2, NFATC1, NUP98, DYNC1H1, NAT1, OGDH, HK1, ADRA1D, RAN, BCL2, ESR1, DRD2, BMPR1B, DYNLT1, NOX1, NR2E3, OR4F17, SPIRE1, NFE2L2, ACAT1, RDH8, FADS2, B3GNT7, PANK3, CYP24A1, MAGOHB, SLC30A5, MAPK3, LPL, PLG, TAAR8, ULK2, PGR, MUC2, TNFSF12, PLCB2, ATP1B2, CHST7, MED17, RHEB, TP53, NEDD4, TLR3, SNAP23, OR4K14, EPRS1, PICALM, CCNB2, VAMP2, GC, ABCD4, MAP3K1, SEMA6B, GZMB, AKT1, SULT2B1, SMPD1, ALDH3A2, HSD17B4, POLE, LRPAP1, STXBP1, MTMR2, FBXL3, LAP3, DAO, TARBP2, CYB5R3, IL10RA, EXOSC2, LAMB2, PDHX, HTR2C, CRK, IKBKG, ABCC3, RB1, ADORA2B, GP1BA, FMN2, MAOA, TRPV1, CYP1A2, PPP2CB, SMAD5, ALPL, ALDH7A1, ALDH3A1, HS2ST1, PER1, MYL2, POMT1, NUP214, AP1G1, DNTT, ABCC8, FGFR3, CYFIP1, PSMA1, GRK1, SLC2A4, RAP1GAP, BSG, B4GALT3, HMGCS2, RNF125, CA5B, TGFB1, PIK3CB, EGFR, MFSD8, CREM, SLC1A1, TH, MTA3, GNB1, LNPEP, ARFIP2, AFDN, HNRNPM, SMAD6, NEU3, OR10P1, FUT8, PKM, PGM1, ADRA1A, SH3GL2, RDH12, GSR, MYH9, CALM1, ARFGEF2, SOS1, LAMA1, ELK1, POMT2, CD40LG, HSD11B2, ECHS1, STX6, CSF2RA, MINPP1, BDKRB2, DUSP1, GRM6, ARHGEF3, FGB, SNW1, NRAS, RPA1, POLR1A, ACAD8, MMP2, MED31, PLK1, CYP8B1, HSPA5, CNOT7, PTEN, XRCC3, ASIC2, EDNRA
